Paper: PMC11385702
Source: Rummagene, which extracts columns of genes from supplementary tables. Genes are given as human symbols even where the study used another organism, and not in the table's order.

Column: pr4c00522_si_001.xlsx-Sheet1-Assay
Genes (72): CTSZ, PON3, TFPI, MEPE, CASP3, MMP2, PECAM1, CSTB, AXL, IGFBP7, TNFRSF11B, DLK1, TFF3, EGFR, MMP9, CD93, FAS, CXCL16, IL1R1, TIMP4, CCL24, CCL15, RETN, MPO, PLAUR, ANPEP, PGLYRP1, HSPG2, CCL16, CD163, CDH5, GRN, TNFRSF1A, LTBR, CPA1, CNTN1, CPB1, PI3, SPON1, SCGB3A2, IL6R, TREML2, TRRAP, AZU1, TNFRSF14, MMP3, ITGB2, COL1A1, IL1R2, TNFRSF10C, SFTPD, TNFSF13B, SELP, IL17RA, ALCAM, GP6, SELE, PCSK9, PRTN3, ICAM2, CHI3L1, MB, IGFBP1, CTSD, TNFRSF1B, KLK6, CCL2, GDF15, FABP4, CHIT1, RARRES2, EPHB4

Column: pr4c00522_si_002.xlsx-all_corr_p-Unnamed_0; pr4c00522_si_003.xlsx-all_corr-Unnamed_0; pr4c00522_si_004.xlsx-all_corr_fdr-Unnamed_0
Genes (9): CHI3L1, SPP1, CSTB, CCL15, IGFBP7, CDH5, CCL2, CXCL16, F11R
